Gene lists read by software from the paper's tables and supplementary files (Rummagene). Names were converted to human gene symbols, whatever the organism studied; row order is not kept.

Genes (30): ATF5, ATF6, CTCF, E2F6, GTF2I, KLF12, MAF, MEIS3, MTF1, MYEF2, MZF1, NR1I2, NR4A1, NR4A2, PDX1, PPARA, PRDM1, REST, RREB1, SMAD4, SP4, SREBF2, SRY, STAT5A, TEAD2, TFAP4, TRIM63, USF2, VDR, YY1
Column: gkt578.nxml--TRANSFAC_id
Caption: found with MyoD in a large number of promoters in both these data sets. **Table 5**  The table represents the factors which show over-representation in ChIP-seq MyoD-bound myoblast or myotube sequences (27)MyotubesAP-1FRA1EboxETS2NFAT1ELF1LEF1AML1EtsPU.1HNF4Meis2TEF-1MRG2Lmo2Tal-1beta:ITF-2Tal-1beta:E47ZNF333PREP1MEIS1Tal-1alpha:E47PKNOX2TGIF1AREB6Kid3HEBLMAFSMADTAL1LBP-1E47myogeninAP-4MAFBNeuroDE12E2A

Genes (23): ELF1, ELSPBP1, ETS2, FOSL1, HNF4A, LEF1, MAFB, MEIS1, MEIS3, MYOG, NFATC2, PKNOX1, PKNOX2, RUNX1, SPI1, TAL1, TCF12, TCF3, TEAD1, TFAP4, TGIF1, ZEB1, ZNF333
Column: gkt578.nxml--Names

Paper: PMC3799424
